Paper: PMC11419898
Gene lists read by software from the paper's tables and supplementary files (Rummagene). Names were converted to human gene symbols, whatever the organism studied; row order is not kept.

Column: main.nxml-Table_1-Serial_Number
Genes (8): C4A, C12orf57, C2, C3, C9, C7, C5, C6
